Paper: PMC7745039
Source: Rummagene, which extracts columns of genes from supplementary tables. Genes are given as human symbols even where the study used another organism, and not in the table's order.

Column: 41598_2020_Article_78793.nxml--Gene
Caption: innate immune system and were increased in TB patients relative to LTBI volunteers (Table **4**)  Annotation of selected genes based on ROC curve analysisC1QAC1QBC2CCR2CCRL2CD59CD274CEACAM1CR1FCGR1A/BICAM1IFITM1IL18RAPIL4RIRAK3JAK2JAK3LILRA5LILRA6LILRB4LY96MAPK14NOD 2MSR1PDCD1LG2PMLSOCS3TAP1TNFAIP6
Genes (7): C1QB C2 CCR2 CCRL2 LILRB4 MAPK14 MSR1

Column: 41598_2020_Article_78793.nxml--Symbol
Genes (27): C1QA C1QB C2 CCR2 CCRL2 CD274 CD59 CEACAM1 CR1 ICAM1 IFITM1 IL18RAP IL4R IRAK3 JAK2 JAK3 LILRA5 LILRA6 LILRB4 LY96 MAPK14 MSR1 PDCD1LG2 PML SOCS3 TAP1 TNFAIP6
